Paper: PMC4505786
Gene lists read by software from the paper's tables and supplementary files (Rummagene). Names were converted to human gene symbols, whatever the organism studied; row order is not kept.

Column: f1000research-4-7066.pdf-1-Unnamed_1
Genes (10): CD274, CTLA4, FAS, IL27RA, IL2RA, IL33R, IL4R, LILRB2, PRDM1, PTPRC

Column: f1000research-4-7066.pdf-3-Unnamed_1
Genes (26): CASP3, CBLB, CD274, CTLA4, DHX58, DUSP3, FAS, FOXP3, HAVCR2, IL2RA, IL4R, ITCH, LGALS9, LILRB1, NFKBID, PAG1, PDCD1LG2, PRDM1, PTPN22, PTPRC, RC3H1, TIGIT, TNFAIP3, TRAFD1, UBASH3A, ZC3H8

Column: f1000research-4-7066.pdf-5-Unnamed_1
Genes (20): BTN2A2, CBLB, CD276, CTLA4, DUSP3, GEM, HAVCR2, IL33R, ITCH, MILR1, NFKBID, PAG1, PDCD1LG2, PRDM1, PTPN22, RC3H1, TNFAIP3, TNFRSF14, TRAFD1, VTCN1
